Paper: PMC10258507
Gene lists read by software from the paper's tables and supplementary files (Rummagene). Names were converted to human gene symbols, whatever the organism studied; row order is not kept.

Column: main.pdf-4-1Gene; main.nxml--Gene
Caption: Primer sequences (**Table 1**)  PCR primers of relevant genes used in this studyTRPV1ReverseTRPV2TRPV3TRPV4TRPA1TRPM8GADPH
Genes (6): TRPA1, TRPM8, TRPV1, TRPV2, TRPV3, TRPV4
